Source: Rummagene, which extracts columns of genes from supplementary tables. Genes are given as human symbols even where the study used another organism, and not in the table's order.

Genes (17): RABL6, SUPT6H, IDH3G, CCT8, PIP5K1C, SEC61G, C6orf89, GABARAP, STXBP5, LEO1, PIP4P1, MRPS22, CBR4, SLC15A3, DDX52, AIMP1, OXA1L
Column: 1748-717X-4-17-S6.xls-bioprocess_acute0Gy-Unnamed_2
Caption: grade 2 and grade 3–4 acute toxicity (p < 0.01) (Figure 2). PE identified **6**  Additional file 6Functional Classification. Acute toxicity, 0 Gy. The table contains the functional classification in relation to biological process of genes regulated in un-irradiated lymphocytes and involved in acute toxicity  Click here for file

Genes (21): SMAD6, CEP85, TM7SF3, ARHGEF18, PIP5K1A, MPC2, RBBP7, ORC5, PDSS2, CKAP2, PRKCSH, EMP2, SUPT6H, IQSEC1, NCDN, SUMF2, NRDC, IDH1, TRABD, PKN3, HDGF
Column: 1748-717X-4-17-S8.xls-bioprocess-Unnamed_2
Caption: 15 genes according to BP with some processes also significantly regulated [see Additional file **8**]  Additional file 8Functional Classification. Acute toxicity, 2 Gy. The table contains the functional classification in relation to biological process of genes regulated in irradiated lymphocytes and involved in acute toxicity  Click here for file

Genes (16): EIF2S2, PAK1, MTA3, GSN, KIF20A, ECSIT, PSRC1, NIFK, POGZ, C1orf122, RIT1, STXBP1, CRLS1, PRRC2C, GASK1B, NSDHL
Column: 1748-717X-4-17-S7.xls-bioprocess_late0Gy-Unnamed_2
Caption: SAM analysis from un-irradiated lymphocytes revealed **7**  Additional file 7Functional Classification. Late toxicity, 0 Gy. The table contains the functional classification in relation to biological process of genes regulated in un-irradiated lymphocytes and involved in late toxicity  Click here for file

Genes (49): PLK3, CCL2, CD83, ERLIN2, RNF24, PLAC8, RBM14, CCL3L1, CDKN1A, PTP4A1, IGFBP4, XPC, PLK2, CCND3, WDR12, HLA-DRB3, MYBBP1A, CDK2, TMPO, CXCR3, EMILIN2, EFHD2, HES1, TCF4, MDM2, CTSS, HSP90AB1, MS4A1, ITGAX, UBC, ISG20, CCR7, DDB2, PTPN7, IER5, CD8A, CDC50A, FOS, CTSD, HLA-DRA, TNFAIP3, MYO10, COQ8A, ANKRA2, CX3CR1, PCNA, FABP6, USF2, APOBEC3C
Column: 1748-717X-4-17-S2.xls-Hoja1-Genes_significantly_regulated_by_radiotherapy_in_human_lymphocytes
Caption: Comparison of gene expression profiles from 0 Gy and **2**  Additional file 2Genes significantly regulated by radiotherapy in human lymphocytes. Eighty one genes regulated by radiation. The table contains gene symbol, description, numerator, fold change, q value, gene id, transcript id, RefSeq, description RefSeq and GeneBank Acc number  Click here for file

Genes (50): PWWP3A, GINS4, CCND3, PLK2, UBC, TMPO, MYBBP1A, CDC50A, ERLIN2, PLK3, CDK2, CD8A, FABP6, HSP90AB1, EMILIN2, CTSS, CDKN1A, IGFBP4, TNFAIP3, DDB2, TCF4, USF2, CTSD, MS4A1, XPC, FOS, RNF24, PTP4A1, IER5, TSPAN33, PTPN7, WDR12, ITGAX, TRIAP1, MDM2, CCR7, ISCU, CD83, MYO10, CX3CR1, EFHD2, CXCR3, PLAC8, TMEM164, ANKRA2, HES1, PCNA, COQ8A, CCL2, ISG20
Column: 1748-717X-4-17-S2.xls-Hoja1-Unnamed_5

Genes (51): ISG20, WDR12, CD83, CTSD, PLK3, EMILIN2, XPC, CDKN1A, CXCR3, MDM2, ANKRA2, RNF24, APOBEC3C, EFHD2, IER5, CX3CR1, TMEM250, RBM14, IGFBP4, PLAC8, PTPN7, HES1, ITGAX, TNFAIP3, PCNA, TMEM164, LILRB4, CDK2, RXRA, CCND3, HSP90AB1, MS4A1, CDC50A, FABP6, MYO10, IGF2, CTSS, HLA-DRB1, PTP4A1, MYBBP1A, TCF4, CCR7, TMPO, GINS4, MPEG1, CD8A, FOS, PLK2, CDC42, TSPAN33, ISCU
Column: 1748-717X-4-17-S4.xls-bioprocess-Unnamed_2
Caption: according to the BP and several processes were modified by RT [see Additional file **4**]  Additional file 4Functional Classification. Genes modulated by radiotherapy. The table contains the functional classification in relation to biological process of 81 genes modulated by radiotherapy  Click here for file

Paper: PMC2698866
